Paper: PMC11379401
Source: Rummagene, which extracts columns of genes from supplementary tables. Genes are given as human symbols even where the study used another organism, and not in the table's order.

Column: v1.xml-Table_1-Ligand
Genes (10): LPA, LPAR2, LPAR3, LPAR4, LPAR5, MBTPS1, S1PR2, S1PR3, S1PR4, S1PR5
